Paper: PMC4921744
Source: Rummagene, which extracts columns of genes from supplementary tables. Genes are given as human symbols even where the study used another organism, and not in the table's order.

Column: v1.xml-Table_1-Kinase
Genes (18): AKT1 ATP8A2 CDK1 CHEK1 DAPK1 FLT1 GRK5 HIPK1 JAK3 MAP3K5 MAP3K9 MAPK3 MARK1 MST1 NEK2 PAK1 RPS6KA1 SRC
